Paper: PMC4662371
Source: Rummagene, which extracts columns of genes from supplementary tables. Genes are given as human symbols even where the study used another organism, and not in the table's order.

Column: dddt-9-5815.nxml--Batch; dddt-9-5815.nxml--Batches
Caption: Directly compressed tablets showed DT between 15 seconds and 80 seconds as shown in **Table 5**  Formulation of PDS ODT using 23 factorial designAF1F2F3F4F5F6F7F8
Genes (6): ATP5PF F2 F3 F5 F7 F8
